Paper: PMC3107984
Source: Rummagene, which extracts columns of genes from supplementary tables. Genes are given as human symbols even where the study used another organism, and not in the table's order.

Column: v1.xml-Table_4-Gene_Name
Genes (8): BDH2, OXCT2, BDH1, ACAT1, HMGCS2, ACAT2, HMGCS1, OXCT1

Column: v1.xml-Table_4-Ensembl_ID
Genes (9): ACAT2, BDH2, OXCT2, OXCT1, HMGCL, BDH1, HMGCS2, HMGCS1, ACAT1
